Paper: PMC9964152
Source: Rummagene, which extracts columns of genes from supplementary tables. Genes are given as human symbols even where the study used another organism, and not in the table's order.

Column: ijms-24-03403.nxml--Target
Caption: into cDNA was conducted according to RT-qPCR steps and processed according to formula 2−ΔΔCT. **Table 1**  The primers information of genesGAPDHMMP9MMP27TIMP1TIMP2TIMP3CCL14CCL21SOD3CXCL12COX1COX3GPX1IL-1βR: TGCAGAACACCACTTCTCGGIL6CXCL14NFE2L2
Genes (16): CCL14 CCL21 CXCL12 CXCL14 GAPDH GPX1 IL6 MMP27 MMP9 MT-CO1 MT-CO3 NFE2L2 SOD3 TIMP1 TIMP2 TIMP3
